Gene lists read by software from the paper's tables and supplementary files (Rummagene). Names were converted to human gene symbols, whatever the organism studied; row order is not kept.

Genes (11): GLI3, BLVRA, ABCB4, GCK, CAMK2B, AKAP9, CCM2, PSPH, EGFR, ADAM22, ABCB1
Column: ijcn-16-117.nxml--Unnamed_1
Caption: These regions contain several OMIM genes, and all of these imbalances are considered pathogenic (**Table 2**)  Characterization of related regions for the chromosomal abnormalities detected in the case 2GeneGLI3BLVRAGCKCAMK2BCCM2GCPSPHSPAPA1HBLVDT2DMRD54EGFRPSPHXCHCH2-PSPHDpark22ABCB4ABCB1ADAM22AKAP9ICP3DEE61LQT11

Paper: PMC9047842
